Gene lists read by software from the paper's tables and supplementary files (Rummagene). Names were converted to human gene symbols, whatever the organism studied; row order is not kept.

Genes (6): OSBP, OSBPL2, STAR, STARD3, STARD4, STARD5
Column: media-1.pdf-2-Unnamed_0

Paper: PMC11291047
